Gene lists read by software from the paper's tables and supplementary files (Rummagene). Names were converted to human gene symbols, whatever the organism studied; row order is not kept.

Genes (2000): ATXN1L WRN CC2D1A HSPB1 RPS11 GKAP1 CRYBG1 CLIP1 IFI16 LMNA DCAF15 EIF2B4 SCML2 CIC NCOA6 ZNF362 AEBP2 EEIG2 PHLDB2 RABGEF1 PITPNB MAP1A MAP4 LIMD1 GOLIM4 LUC7L2 AFDN SRGAP1 SAMHD1 NCAPD2 BTBD10 SOX5 IRS1 SAP30BP FNBP4 PHF3 FNDC3A KTN1 PBDC1 DSTN TRIP11 DOK1 PRPF40B KDM2B CDKN1B PML CALD1 TTYH3 ZFAND5 SH3BP5L IRF2BP2 RHBDF1 CEP250 GTSE1 NSMCE3 LARP4B TIPIN BABAM1 YAP1 FYTTD1 AGPS DNAJB1 RIC1 RUNX2 TRERF1 PRRC2A SIPA1L3 POU2F1 DVL3 BOD1L1 INCENP TAGLN2 VAMP4 CAST UFL1 PPP4R3A CHD1 TP53BP1 ZNRF2 MAP3K4 PHF2 PDE7A MXRA8 E2F4 PLXND1 DCLK2 DDX50 R3HDM1 CDV3 PPP4R2 SAFB2 NEK1 KLC2 LUZP1 CHORDC1 CCNK DOCK1 EHBP1 TOP1 CLMP NHERF1 CDK14 MAP4K5 HSPH1 BASP1 ATP7A MON1B TEX2 KLF12 EEIG1 EDC3 LRIG1 ERF LATS1 REXO4 CEP192 DYNC1LI2 SPATS2 RPS4X C1orf52 BCR NEDD4L COPB2 SRSF1 CDC42BPB SEC61B SRSF11 BAG6 ZC3H14 HECTD1 HTT HTATSF1 GABPA DENND2B PCIF1 RSL1D1 SNX9 SLC35B2 OSBPL9 TRIO RERE CIT USP47 EPB41L1 FBL SNX18 ARHGAP31 AMOTL1 POP1 EPN1 KIF18B IQSEC1 BLTP3B FAM117B ARHGAP12 RIPK2 RPS6 MINK1 TOB2 MITF HCFC1 CTNND1 SKI KIF4A BAZ2A KLF3 NKAP SLTM PSMD3 CBX1 PPFIBP1 ABI2 DYRK1A NUP93 GIT1 VAMP3 PHIP SNX11 FUNDC2 MAPK3 GALNT2 PPP1R9B HNRNPA2B1 FBXO38 EMD BICC1 ADGRL2 STMN1 EIF4EBP1 BRD1 PRICKLE2 CAMKK1 ELF1 BCKDHA CLN6 TERF1 ATN1 ACAP2 LRRFIP2 PHLDB1 USP8 RBL2 TPR DIS3L2 HMGN1 EPHB4 ANLN TAF6 STX4 SLC20A1 DDX5 DDX47 STK3 RRM2 EYA4 FBXW11 CHAF1B ZSWIM8 XRCC4 TGFB1I1 PCDHGC3 NIPBL ARFGEF1 TOP2A GRK5 ERO1A FARP1 SNTB2 URGCP ZFYVE26 SYTL2 RNASEH1 THOC2 HNRNPA3 VCAN CDC42BPA HMGA1 PHC2 CCT4 MYC DCP1B PAM ESCO1 NUMBL LBR TCF25 SYVN1 VASP IFT54 RBMX2 PBK ABI1 TNS2 MARK2 CDR2L CCNE2 OSBPL11 EIF4B ATRX SPHK2 SLF2 TAPBPL AAK1 BCLAF3 LPIN1 ALS2 RBMX CD276 MCRIP1 EZH2 UTRN PDS5A MARCKSL1 ZNF507 WDR20 MYBBP1A CHCHD3 H3-4 TCOF1 PCNT DOCK7 KIAA0232 DCP1A MELK SZT2 CBX4 PI4KA MEF2C PHC1 ABLIM1 HDAC6 PBX2 NAV2 NKTR AJUBA EPRS1 VCPIP1 DNAJC30 NUFIP2 MACO1 SIN3A RCOR3 CASP7 MPLKIP SPECC1L XPO4 ZC3H11A PLCG1 UBE4B TBX2 SLC44A1 ROCK2 UHRF2 TTK PPIA TAF7 NME1 GIGYF2 SRPK2 POLD3 DENND4A PRAG1 ICE1 NFIL3 TBC1D15 ARHGAP32 CBX6 VPS51 DYNC1H1 CANX PCDH9 PABIR2 PSD3 WBP11 WWC2 PHRF1 GRAMD1A FAM135A ARL2BP TUSC1 MB21D2 CAMK2D NUP153 EIF2B2 ARHGAP11A RBM25 TAF1 DBN1 EI24 PARP4 HDIP1 EPS8 ST13 RAB11FIP2 ELL PPAN PPIG NEXN RBMXL1 PGM3 DDX17 SLAIN2 LARP1 SDF4 C11orf58 KDM5A PDCD4 SPCS2 RSRC2 UBTF HSPA4 IGFBP3 JADE1 STK10 MAPRE2 NRDE2 SET RANBP3 SUPT20H WASF2 SCAMP2 SYNE2 CAAP1 ARFGAP1 PEAK1 NCKAP5L MCM2 PPP1R3D JUNB TVP23B HDGFL3 SNTB1 RELL1 DPM1 MIER1 TPD52L2 SH3GL1 TMF1 USP10 TRPM7 DCUN1D3 RRBP1 LIMA1 LAMTOR1 SRSF10 SRSF4 CD33 NPAT SLC39A6 CYBRD1 CRYBG3 C1orf174 UBE2O NFAT5 HRH1 NCOA3 DPYSL2 CIRBP ZCCHC8 SRSF9 HIVEP2 BMP2K DSTYK NFIC KIAA1671 PRKAR1A PHETA1 KPNA2 NADK MPP1 TPI1 PYGO2 IGF2BP3 ARHGAP23 LNPK NUP188 NUF2 CMTR1 CIZ1 PIAS2 TENM3 CAP2 UBA2 EVL OBI1 RALBP1 HBP1 CLASP1 SLBP LPCAT2 SEC62 NEFM ZNF608 ADAM9 ABCC1 METAP2 RLIM SEPTIN9 SLC4A7 PRKRA NEDD4 ELL2 JPT2 TTC28 SEC16A DPF2 RRP36 NOC2L MAF1 CTTN HMGA2 KRI1 NFIX NFATC4 WASHC4 SP110 SETD5 CSNK1A1 EIF3B CUL4A ZFC3H1 DDHD1 PCF11 MACF1 PPFIA1 NEK3 ERGIC3 TPX2 ZZZ3 ANKRD17 ZNF740 HOMER3 MTHFD1L SGTB FGD1 ZNF423 TSLIG2 UBQLN1 SRSF2 ATG9A RAI1 FOSL1 EML4 TSLIG3A ZNF217 ARID1B GMNN MSL1 ANKRD26 ZC3H12C LZTS2 ZNF768 TOM1 GNG12 TRPS1 NCAPG MYH10 UNK HERC2 SMG9 TTC33 KDM5B BTAF1 CDKN1A FANCI TRIM3 CDKN2AIP SCAF1 ITSN1 JUN RAB27A DNAJB2 WDR37 KRR1 TFE3 SLC15A4 DLG5 DLC1 STK17A KDM2A FBXO42 DNTTIP2 TMPO PPIP5K1 HEATR5B KIAA1143 CDK7 RYBP ANKRD11 TRAFD1 TBC1D4 H1-10 KMT2E FAM114A1 EIF2AK3 APTX ORC6 PRUNE2 PDHA1 LMO7 NRG1 PLXNA2 DCAF5 PTDSS2 KNSTRN HEXIM2 SNRPA1 RGS3 NCBP3 MIGA2 SRSF7 SETD2 VPS35 SNAP23 ERC1 LRRFIP1 DPYSL3 MTMR4 IL6ST PEA15 CHD9 FAM120A TWF1 POLA1 DNAJC2 CIAPIN1 YTHDF2 PTPN12 H1-5 VGLL4 RNF113A STAU1 DENND1A PLPPR4 TXNL1 EML3 CCDC86 NOP56 BNIP3L TNRC6B ARK2N SIPA1L1 AKT1S1 ZFAND3 SF3B2 CUL4B PACS1 HAPSTR1 SNW1 YES1 DBR1 TJP2 CAMSAP2 GOLGA2 WDR59 DCBLD1 EHMT2 NFIB ALKBH5 GGCX TSC2 TMEM94 RBSN STK32C MED1 RGCC IL1RAP NAA10 PRKCD ZNF592 CHD8 BAZ1B FZR1 SEC22B GOLM2 DDR2 XRN2 ARCN1 PIP5K1A PTBP1 ESCO2 OTUD4 MBD3 FOXC2 TMEM115 TWF2 SBNO1 HSPD1 RASA3 IRF2BPL USP15 BAG2 EIF3CL ZFP36L1 SPG21 PABPC1 DENND4B SACK1D USP36 HNRNPM DENND4C TMX2 CBX5 H1-0 SRPRA ETV6 TELO2 CAPRIN1 PRP4K SSH1 LMNB1 RPAP3 ERCC5 RPRD2 BCL7A TOP2B UBE2Z WNK1 GREM1 NCAPH2 USP33 PARD3 TBC1D14 MTA3 UBXN1 UIMC1 EVA1A WWP2 USP9X FAM234B MPZL1 SYNE1 ZBTB22 TCEA1 ABCF1 CLSPN SMARCC1 PDXDC1 LMOD1 VCP ARID5B HSPB6 GOLGA4 NUP35 ESF1 DTD1 TBC1D2 CDH11 SRSF5 MYOF EIF3H APIP CALU EIF5B C2CD2 SPEG PHF14 HSF1 TBC1D22A SNX17 NMT2 AGO2 ZNF827 LSM14A PA2G4 ARHGAP1 MAP2 SYNPO DOCK5 AHNAK2 SLC4A4 RAB1A GMPR2 ZBTB48 OSBPL5 NF1 RSF1 PIK3C2A MID1 TRIT1 FARP2 ATXN1 BCAS3 RAB11FIP5 YBX3 PIKFYVE IRS2 GTF2F1 LIMK1 KIAA1217 BRIP1 PNISR PLEKHA3 HIRIP3 TLK2 PRKD2 PSEN2 CHD7 BRMS1 GJA1 BAP1 AKAP12 MYLK ATM CLK3 GTF3C4 ARAF DCK TMEM214 CAV2 GSK3B DHX29 PDLIM5 NUFIP1 ECT2 MAP7D1 MAP2K4 PHLDA2 GRWD1 EIF4ENIF1 RIOK2 TBC1D9B CDK13 IQGAP1 JAK2 CDS2 SURF6 MCM3 ESYT1 LARP6 LEMD3 NFATC2IP KDM3A BAD INO80C SCAF4 HNRNPLL MIA3 EIF4G2 H1-2 LIN54 POLR3G PPP1R14B BAG3 HP1BP3 MTMR3 EPB41 CENPF BLTP1 CLINT1 ZNF691 FLNA CTPS1 FOXO3 SH3BP4 STAMBPL1 ARHGEF40 CD44 HMMR WDR46 MAPT MTFR1L FILIP1L TAOK3 LDLRAP1 ATXN2 GRB10 USP14 HDLBP COPS3 CRTC1 SHB TFDP1 GORASP2 TOPORS RBM7 KIF11 AHCTF1 NAV3 KIF15 SRFBP1 MVP SLC4A8 MCMBP SRGAP2 INPP5F ABL1 PPP1R2 E2F7 BCL6 CLASP2 CBX8 CD99L2 RIC8A MAP7D3 CENPT USP1 AHNAK PARD3B MED10 DENR PCNX3 TRAM2 PCNP PLEKHG2 BCKDK FRMD8 SEC63 DTX2 EIF4G3 ARID1A C9orf40 AMPD2 PSMD2 EEF2 ARNT YTHDC1 HNRNPU NRP1 SFPQ SMC5 SLC35G2 INTS12 PXK FXR2 CD99 ZMYND8 UFD1 MAPRE3 UBR4 BUB1B TSEN54 MYPN PPM1G PLEC CHFR PSIP1 RSBN1 ARHGEF17 TRIM28 TSSC4 ATF7 RNF20 MTA2 MAPK1 PDCD11 CDCA2 MTA1 NAP1L4 POLR2A JMJD1C SIRPA BMS1 DKC1 NHSL1 STX12 RBM6 REPS1 MYO9A GBF1 PKMYT1 NFX1 ITPRID2 TWIST2 DNM1L ZC3HC1 BCL9L UGDH SSR3 DMXL2 TLE4 C2orf69 COPA NEK9 CENPQ VIM HBS1L CEP131 INTS3 WIZ TOPBP1 MRTFB PDE3A BCL2L12 EIF2S2 USP24 DYNC1I2 PLEKHA4 POLR1G KIF20A PHACTR2 PRKCE TRAPPC14 NOP2 ADAM17 MRC2 CDC42EP4 TRIM24 HNRNPC CSDE1 LRWD1 KIF23 DDA1 SLC26A2 MAP2K5 NUP133 DEK RB1 KANK1 ARID4A TIAM1 KMT2D TUT4 LIN9 MT1X RANBP2 HSPA1A CFL1 MAP3K11 NOB1 RPS6KA3 RRAS DBNL ROBO1 AKAP10 MSANTD3 FHOD1 SORBS3 TMEM245 ZHX2 ZNF638 KIF13A KPNA6 RGS12 SASH1 SEL1L ZEB1 CCSER2 RAB23 PDZD8 SP100 CBX3 NME2 RBM12B SEC16B RGPD5 CDCA8 GLCE NRBP1 CD2BP2 GOLM1 PCBP2 ZC3HAV1 ASPM UNC13B NEO1 PEX1 ERCC6 POLDIP3 CTNNA1 RPL13 PGAM1 RBM15 SDC2 RELCH GTF3C2 SGTA CCPG1 ROCK1 JPT1 APBA1 UHRF1 UCK2 DNMT3A TNS1 ITPKB FLII NDRG1 PCLAF TBX3 TACC3 TRMT44 ATF7IP TLE1 KLF10 ARFIP1 ESYT2 PCYT1A SLC12A2 EAF1 BRPF1 PAK1IP1 ARHGEF10 ZKSCAN1 NFYA PALM2AKAP2 CENPC CCNY SLK ZNF609 PTPN2 LTBP1 YEATS2 METTL3 U2SURP PWWP2A ADD3 TLE3 CDC42EP2 HPS5 SSH2 TXNRD3 RABL6 PPP2R3A TANC1 CRELD2 KIFAP3 MYEF2 TADA3 RAB6A PHF20 PVR G3BP2 USP42 MAGED1 CASP2 TPBG NHSL3 MPRIP RAD23B NASP BAIAP2 DTL SKA3 GAB2 SAFB GYS1 H2AX PLXNA1 NUCKS1 XRCC1 ARHGEF12 PDGFRA CARMIL1 DAB2 ZNF800 PRR12 AFAP1 FAM13A USP5 SCLT1 LARP1B LZTS1 SIL1 MPDZ SH3PXD2B PBRM1 TP53I11 MASTL PKM NOLC1 TOE1 SLX4 NR3C1 IMPDH2 SOCS6 DGCR8 DMXL1 PKN1 CDC20 PLCB1 RPL35 MAP3K1 KIF20B EXOSC9 NUCB1 RAB13 MICALL2 MICAL3 H1-4 BRCA1 ARHGAP21 EML1 DOCK10 NEK4 ARHGAP22 PHPT1 TANC2 TRIP12 ARMCX3 IKBIP MOCOS SYNM RBM15B RALGPS2 KAT7 ITGA3 HNRNPH2 FRYL RRAGC LARP4 KHSRP TERF2IP CKAP4 CRKL HSPE1 TRA2A AFTPH KLC1 RBBP5 CHTF18 SHROOM3 SSR1 DLGAP5 CASKIN2 ZFP36 EPS15 FAM110A C1orf35 PALLD SRRM1 MYO18A NMT1 ZBED4 MPHOSPH8 ATAD2B NUMA1 NUP98 SART1 LRP1 RAB12 SIK3 RAB8A TRIM22 CAVIN3 EXOC8 RPTOR CDYL WBP1L SMG7 OSTM1 BPTF SAMD4A GLYR1 ARPC1B PAK2 LEMD2 ARHGEF18 BCL2L13 NELFA FANCD2 RNPS1 MIDEAS FBXW8 SMN1 SMG6 HMG20A CARHSP1 FNDC3B DNAJC1 RBM20 CPSF7 DEPDC1B ZDHHC5 CASC3 ASPSCR1 DROSHA EME1 HNRNPUL2 EEF2K STARD13 BCAP31 CPNE3 ANXA2 SLC16A3 PIK3R4 KANK2 IRF2BP1 AMMECR1 OSBPL8 UBAP2L EPB41L2 CLASRP GPRIN1 ARL6IP4 MYCBP2 SIPA1 WDR74 PNN SQSTM1 C2CD2L ARID4B NUCLEOLIN OPTN MATR3 RPS6KA1 PLD2 APBB2 TNC DUT ZNF395 MTCL2 ANKS1A SOWAHC SMARCD2 MORC2 TBC1D8B INTS1 PTPN11 TWIST1 CTDSPL2 C11orf96 RABGAP1 ZC3H13 PI4K2A PJA2 PRPF38B DSE ENO1 CCDC88A NUP214 RACGAP1 RPS6KB1 EIF4H ATXN2L WDR43 SPAST PIAS1 NCOR2 PLEKHA5 POLR1D TRIM33 RRP8 WASHC2A FSCN1 GTPBP1 SLMAP KMT2A FNBP1L CEP170B VPS50 ZNF644 FOXK2 BIRC6 MLLT6 MARK3 EIF4EBP2 MICALL1 RPL30 TNFAIP3 ARPP19 VDAC1 NOP14 NMNAT1 PRPF31 PUM2 RBBP7 TMEM184B DSN1 RPA1 BRD8 TRIM2 ZFHX3 BUD13 RPL29 MEPCE HMGXB4 TAOK1 CENPO PDAP1 NELFE SPTAN1 MTMR1 HNRNPH3 RIF1 ACTN1 STIM2 HMOX1 NCAPH PDZRN3 STARD3NL NDRG3 NEDD1 ADGRE5 PABIR1 API5 PCBP1 ANKIB1 AFF4 TCEAL3 ACSS2 USP32 EPS8L2 TICAM2 KIF14 SENP6 CBR1 PSMF1 MECP2 SLC30A1 TLNRD1 SFSWAP BAIAP2L1 MEF2A INO80D HECA BRD7 MAP3K2 RAD51AP1 AKAP1 RPL18A MAP1B RAPGEF2 PLEKHO2 NUDC XRN1 AKTIP ARHGEF6 SAMD1 SMC4 PFKL KIF13B FAM234A CEP135 MON2 SRSF8 DDX21 IWS1 SUDS3 EEF1D VAPA KIAA0319L NFKB1 CREB3L2 ARHGAP5 SYNJ2 TOP3A ERRFI1 COBLL1 EIF4G1 ITGB1BP1 DDX23 ELF2 RALGAPA1 FLNB ATG2B RRP1B SMARCA5 DDX10 PARVA PHKA2 SH2D4A BORCS5 CHMP2B MAP3K20 TCF20 URI1 ARHGEF7 UBR5 GATA6 ICE2 MTCL1 FXR1 LASP1 LRRC41 NES SPAG9 SEH1L TMEM237 HUWE1 NOP58 SIPA1L2 CTNNB1 CDCA3 PRRC2B SRCAP YTHDC2 RALY TMX1 NPDC1 HSD17B4 RBBP6 FAM193A SUMO1 HECW2 FAM76B GAPVD1 HELZ UBE3A HMGN3 UPF3A TRPV2 TGFBRAP1 GATAD2B PANK2 HAUS6 TRAM1 BNIP3 ULK1 CEP350 DIAPH1 PAXX MSN SPAG7 STAT3 ZNF622 PACS2 TPPP KDM3B RFX5 MTRR TRIP10 SDE2 ILK C2CD5 RETREG2 THRAP3 PAPOLG GPBP1 AKT2 PRKD1 CCDC9 GLI2 PFKFB3 PGRMC2 CDK12 CNOT12 DPYD GFPT1 WWC3 RB1CC1 WDR62 CD2AP EEPD1 SCRIB FAM20C PPP6R3 PXN SLC38A10 RBM4 SMG1 MYO1C DLG1 HDGFL2 ASPH TGOLN2 RBL1 MTSS2 ZNF532 BCL10 DAP EMC1 CREBBP UCK1 HNRNPF NCOR1 SLC4A2 MZT2B RDX TTC24 QSOX1 CCDC61 HYPK RAD18 RICTOR FMNL2 CDC42EP1 LAS1L ATP2A2 ORC1 RPL12 ATP2B1 NSD3 GLCCI1 MZT2A CAVIN1 ASAP1 AMOTL2 EPS15L1 PARN UBA1 ARHGEF28 CSNK1E MAPK14 VAPB TNRC6A MED12 TBC1D5 POGZ CRTC3 PPP1R37 BCLAF1 PITPNM2 OTUD7B YWHAG PRCC DIP2B TIMELESS LIG1 VRK3 MKI67 PEX14 OSBP NDE1 PGM2 PPP1R12A STAU2 POLR3C CDC25B RGL2 BCOR PAK4 IVNS1ABP CDK16 MON1A PPP1R18 MLLT1 C12orf75 ZNF106 PHC3 TGS1 ALYREF SON CLIP2 MGA CEP170 SZRD1 ALAD RANBP9 RBM33 CCNYL1 MAGED2 DCBLD2 SPTBN1 GTPBP4 SMTN NCAPD3 ITGB1 SNIP1 GLI3 PTPN14 PTDSS1 PTS SEC31A MIOS SLC16A1 TLN1 NFRKB FAT1 MDN1 STIM1 DDX24 PHF12 CBLB FLCN PPA2 CC2D1B MAST2 ZNF446 INO80B CSNK1D MAP4K4 EIF5 OSBPL10 SLC2A13 PKP4 STX7 PIMREG INTS10 SLC1A5 VEZT DMWD SYMPK CHD3 DIDO1 C19orf47 RFTN1 PLS3 UNG PCM1 NEMF YBX1 ZBTB7A HELB AKT1 STK11IP EXOC2 CTPS2 RAF1 MCM4 GLIS3 GNL1 SART3 CAV1 WIPF2 CCDC9B STXBP5 TXLNA RAB3GAP1 DTX3L NRBF2 RECQL4 UPF3B PI4KB OSMR NUMB HNRNPA1 WWTR1 RPL23A SNRNP70 HJURP FOXK1 CLCC1 FTSJ3 ANP32A SLC8A1 PACRGL HDAC7 MARCKS DFFA SVIL PPP6R2 SUSD5 KLC4 GOLGA3 ETV3 SPDL1 CCDC186 TP53BP2 DGAT1 TSC22D4 LIG3 SETX PTPN23 KMT2C SRA1 TRA2B BRAF BATF3 H1-3 ORC2 SPECC1 BACH1 PRDM16 CCNB2 SAMD4B GSK3A NCKIPSD MAP1S AGFG1 HIVEP1 PEX19 BIN1 PPP1R7 CCNT2 PSMA5 PLA2G4A ACLY FRMD6 HDAC4 ZMYND11 LRPAP1 AKAP13 TOR1AIP1 FNBP1 CUX1 TACC2 ARHGEF2 PBXIP1 CCDC93 HERPUD2 HERC1 EPB41L5 TRIM25 ARFGEF2 SMARCC2 PTK2 ARHGAP17 SEPTIN10 FKBP5 PAN2 SRRM2 EHBP1L1 DEPDC5 EXOC7 RCC2 EIF4A3 PAPOLA PHACTR4 EFHD2 ZBTB38 MYSM1 ARHGAP29 PPP1R13L ADD1 ARHGDIA PHF20L1 SKP1 SUN2 ZNF185 CHPF2 NOL12 CAP1 VPS8 PATL1 ING5 ANKHD1 BAG4 SLC16A7 EIF2A MAGI1 ARHGEF11 MIA2 SMARCA4 BACC1 DNMT1 SERBP1 ZFP91 PPP2R5A RNF169 TJAP1 FOXP4 TJP1 PRKAR1B POLA2 CDCA5 SPEN BMI1 TFAP4 ABCC4 PPIP5K2 RASAL2 CHLSN CCDC82 EXOC1 RECQL5 COIL LRRC8A PRRC2C TBC1D1 ZEB2 LMNB2 APC CASP8AP2 PARP2 BCAR1 DTNA PTPRM PTPRG SCAF8 FOXJ3 MAP3K3 ANKZF1 GAS2L1 RLF NCOA2 TBC1D10B ZNF462 ADNP CHAF1A USP20 LARP7 VCL SH3PXD2A XPC ZNF318 SORBS2 BDKRB2 CHAMP1 NCOA7 ACIN1 FERMT2 ALOX12 PLEKHA2 TICRR SLC16A2 ASH1L ATAD2 ANKRD12 STIP1 FOSL2 SH3KBP1 SRP72 ZNF687 SUB1 WAPL CTTNBP2NL RBM26 ACTB ASXL2 KCTD3 PTPN1 NOL8 PDS5B NOPCHAP1 CSTF2T JMY DNAJC6 PPP2R5E RUBCN ARGLU1 MEF2D KRT8 ERBIN CEP112 SCAPER DENND5B TMSB4X TOMM70 SUCO ZC2HC1A CDK1 OGFR AARS1 PPHLN1 RAPGEF1 SMARCA1 YAF2 INF2 AKAP11 CHD4 EXOSC5 ILF3 NPM1 KRIT1 MDC1 TOR1AIP2 TRAF1 SEPTIN7 GTF3C1 TFPI2 HABP4 MT2A DYNC1LI1 GARS1 MICAL1 GREM2 RAI14 WAC MTX3 ARHGAP24 FOXJ2 RECQL ARHGAP35 RTTN ZNF618 MLF2 WDHD1 ABLIM3 PRKAA1 ANKRD34A DDX3X UTP14A DCLK1 PELO NDEL1 MYO9B TNRC18 WDR44 ZFP36L2 NAA38 C1GALT1 CLEC16A TSC1 N4BP1 MRGBP CHEK1 RREB1 SLC4A1AP SNUPN NIFK ARHGAP6 NAV1 KSR1 NSD2 CCAR1 DAXX NUDT10 ZC3H18 SCAF11 REV1 RALGAPA2 LPP SOS1 TMCC1 SNX12 WWC1 KNOP1 PPP1R12C PFKFB2 GPATCH8 MSH6 DDX20 NDC80 PHF8 KIAA0930 NSFL1C MUS81 GNAS TASOR2 SDCCAG8 RASSF4 EEF1B2 SGO1 PDE5A PABPC4 ENAH RFC1 PLIN3 MME SPAG1 PRKAB1 CAMSAP1 NSUN2 GPKOW CARS1 MTDH SSRP1 ZC3H4 SYNJ1 RAPH1 KHDRBS1 ZRANB2 FBXO28 ANO6 CCT2 DARS1 ALG3 MYOM3 FLNC RAP1GAP2 ZYX ZBTB21 PURB DST EMSY C1orf198 TCEAL4 TCF12 ERCC6L
Column: pnas.2506823122.sd02.xlsx-Sheet1-Unnamed_1

Genes (17): MAPKAPK2 RPS6KA4 RPS6KA5 CDK1 INSR PRKCA CDK2 TTK MAPK1 MAPK3 CDK4 IGF1R BRAF PRKD1 CAMK4 ATM PRKCD
Column: pnas.2506823122.sd03.xlsx-Sheet1-Unnamed_1

Genes (28): BRAF INSR ATM PRKCA MAPK9 PRKCB RPS6KA4 CHEK2 PRKD1 MTOR RPS6KA5 MET PRKCD CDK1 AURKA PRKAA2 CDK2 PRKCZ PRKAA1 CAMK4 RPS6KB1 MAPK3 MAPK8 TTK CDK4 MAPKAPK2 MAPK1 IGF1R
Column: pnas.2506823122.sd03.xlsx-Sheet1-Unnamed_2

Genes (100): B3GALT6 CTDNEP1 KIRREL1 TRIO SPRED2 RRAS2 NUP58 MAEA ALG8 DUSP7 NDST1 VCL ALG14 ALG6 PTPN11 UBE2M PPP1R7 LRRC8B SDHD PPP4R3B SSR3 EPHA2 PTK2 INPP5A SHOC2 TMEM165 AMOTL2 CIC GRB2 SSR4 PEDS1 COX7C TULP4 JUN TAOK1 RASA1 TMX2 CRKL ARPC2 SHB ARIH2 RASA2 FOSL1 SDHC PEX19 FNDC3B CRK EXTL3 ARPC4 HS2ST1 PPP1CB EXT2 NCKAP1 DUSP6 GAB1 PDCD10 ROCK2 RAC1 ALG5 SPRY4 PAICS TM2D3 LPAR1 ZDHHC17 FRS2 DOCK7 ILK SOS1 PDGFRB SPRY2 PDCL CBL KEAP1 RNF146 SOS2 RAF1 LATS2 JUND B3GAT3 MGAT2 SPRED1 SSR1 STT3A HNRNPA1 FGFR1 GNAI3 PTEN GLCE ERRFI1 SLC35B2 EXT1 B4GALT7 UBR4 PXN KRIT1 TMEM161B NF2 UQCRFS1 LZTR1 ATP1B3
Column: pnas.2506823122.sd04.xlsx-Sheet1-Supplementary_Table_4_Cancer_Dependency_Map_DepMap_analysis_of_top_100_genes_significantly_correlated_with_NF1

Genes (206): UHMK1 ENOSF1 PPP1R3E ARMCX4 MTHFD2L DTD1 CXCL3 SLC4A7 SORL1 H1-2 CCNL1 ABCC9 ZNF511 IKZF5 TAF9B PCNP CBL LAMA1 GAPDHS AP1S3 GNPNAT1 CTRL FGF5 CEP15 UBE2D1 POLG KHDC4 DOT1L ARGLU1 KRT15 DPF3 ERG TMPRSS15 PNKP AKAP8 SH2D5 ITGA6 G2E3 PNP SERINC2 FAM24B LIN7A TRIM52 SNRNP48 INSC RGS5 SGK1 IGHMBP2 EPM2AIP1 BTAF1 PAXBP1 ZNF587 SMTN PCF11 TTC14 TNFRSF11A TCEAL1 ZNF202 ZNF185 CCDC39 ZNF331 PTGER2 LIMCH1 MYOCD TMEM204 NCEH1 LINS1 ADM5 LAPTM5 DENND3 CREBZF RBM26 GLYCTK IFNE SARS2 KBTBD8 STEAP1 ABRACL CREG2 TMEM161B ZNF708 MYSM1 RPUSD4 MPP3 MRS2 BMAL2 HOXC6 SFRP1 SFXN1 ACTR6 BBIP1 ZDHHC21 HMGA1 FLVCR1 NLK MEN1 PRPF39 CLK2 PIGL TOR4A TLCD5 SRGN TUBB1 FAM76B ZNF90 DOCK3 LUC7L3 BCL2A1 SPP1 ARHGAP22 FSD2 RAD52 TRIM6 WDR36 ZSCAN23 HSD17B7 TSPYL4 B4GALT3 PABIR2 PTPN11 SESN3 NOP9 HAS2 CCR7 VAMP4 NAA16 CEBPZOS IL33R CTSC ZMIZ2 VSNL1 CFAP92 TAF1A CATSPER1 CPNE7 S1PR3 DDX51 WDR73 MT2A MT1E COL6A6 REXO1 ZRANB2 EIF4A2 H2AC25 C6orf136 ZFP36 MRM1 EIF2A GAS2L3 PTP4A1 TAF1D RFX8 GMFB RPS6KL1 SVIP ZNF518B NABP1 CACNA2D3 KHDC1 SETDB1 GGA3 SLC4A4 RSRP1 BEST3 AGO3 LUC7L SDC4 CTTNBP2 ARHGAP29 RSKR LCOR CAMK2N1 USP21 FOSB CAPN15 USP3 DGKE PRDM15 AGBL3 RNPC3 SPA17 OPN3 TSLP PSME4 PNN COL7A1 ZFC3H1 STARD8 TUT1 SPACA6 VMP1 NUDT16 BEX1 EME2 OSBPL3 ZNF451 ADRB2 MTX3 NOL12 DHRS9 STRIP2 IVNS1ABP RIN1 STARD4 ERBB3
Column: pnas.2506823122.sd05.xlsx-Sheet1-Supplementary_Table_5_Significantly_repressed_or_induced_genes_following_CRISPRi_sgPTPN11_or_sgSOS2_repression_in_iPNs

Genes (212): BMAL2 MAPKBP1 SFRP1 LCOR ZDHHC21 ZDHHC2 GRAMD2B NXT2 LAMA1 ZNF331 CEBPZOS NEGR1 ITGA6 STRIP2 ZNF738 ARMCX4 PI4K2B SMIM10 NRAS RDH5 LINS1 TMEM64 PPP1R2 TRIM6 CBL NABP1 BTAF1 TMEM161B COL6A6 DGKE ST6GALNAC5 PRPF39 VSNL1 MTMR6 DSP TCEAL1 SACS LACTB2 BLOC1S6 CCDC39 RSRP1 IKBIP CYCS SMIM15 NHLRC2 PCF11 SREK1 TNFRSF11A SC5D ADRB2 ZNF518B RGS5 CMPK1 SOS2 ANKRD49 PM20D2 LIN7C SCML1 PPP1R12A SRSF8 L1CAM TMED7 FOSB SPTSSA ACTR6 GTF2A1 ERG ROBO4 HACD4 KBTBD8 PPP2R5C ZNF708 DNAJC24 CHML PTP4A1 FSD2 PABIR2 ETNK1 VPS29 BIRC3 RBM26 ANLN PUS7L PAWR ALDH1A3 PTAR1 RFLNB SPP1 ZNF655 CTTNBP2 FAM24B ZNF185 HAS2 ENDOD1 MAP3K7CL CREBZF NEK7 MDM2 KITLG DAPK1 BORCS7 PURB AP1S3 IPMK SLC4A7 PDP1 NLK SLC35A3 SLC4A4 SELENOT LYPLA1 UBA3 FIGNL1 UHMK1 GNPNAT1 YOD1 KHDC4 FAM76B NAA16 IL33R IKZF5 PCNP IKZF2 ARL5A NDUFA5 FLNC ME3 ZMYM1 ERBB3 RAP2C UFM1 TMEM263 CEP15 TTC14 TMEM170A KCNS3 ALG10B TRNT1 LYSMD3 BACE2 PAXBP1 TAF1A VMP1 C2orf69 TAF9B G2E3 UBE2D1 VAMP4 SLC25A46 MTRF1 PTPRQ MTX3 SESN3 NCALD PRELID3B LUC7L3 MYNN VGLL3 SERINC2 IDI1 TMEM126B ARHGAP29 LIMCH1 TRMT13 CDH18 STARD8 LIN7A TMPRSS15 ZFC3H1 GOLT1B ZRANB2 PRP4K SGK1 KIAA1586 CATSPER1 CCNL1 GSKIP C9orf72 SOX10 ABL2 RBM7 SOCS4 FGF5 SPNS2 CEP97 EEA1 KLF6 MYSM1 TMX1 FBXO22 GMFB ZNF121 ZNF90 CCDC82 DGKH STARD4 AASDHPPT DPF3 BEST3 PCGF5 TAF1D ARL6 TMEM204 TRIM52 VPS13A GAS2L3 RNF150 CTSC STON2 SAMD4A TWF1 GTF2H3
Column: pnas.2506823122.sd05.xlsx-Sheet1-Unnamed_1

Genes (543): GRN NPY4R CTIF BEST1 TIMP3 TGFBI CAMK1D GPT2 LRRC32 TAGLN ACSF2 MAMDC2 MAPK11 GREM1 NALF1 RASA4B ZHX1 TLR3 SNTA1 MYORG COMT HLA-C SLC43A1 GALNT18 ANKEF1 GBP3 USP40 TOX2 IRF2BP2 ID3 TP53I3 KCNH1 EPDR1 PPP1R3B SYNC CFH PABPC3 LRRC8D PRKD1 ACSL5 TPD52L2 POPDC1 CYRIA FLRT2 SESN2 P2RX4 MN1 NHSL3 CCDC80 MRAS P4HA2 ISLR TRIB3 TSC22D3 FZD2 IGSF1 CSNK1A1 SH3BGR B4GALNT1 ADGRB2 ITGAV COL15A1 EPHB6 NPTN POMGNT2 SCN1B TM2D3 DHRS7 RXRA HSPG2 CDC42EP1 LARGE1 PLEKHH2 CYP27C1 PEX5 TMEM268 ALDH3A2 DACT1 IGSF8 TSKU LEMD2 ATP8A2 SLC38A1 NXPH4 TK2 RBM47 VDR ZFAND3 CD99 MAP2 VSTM4 SH3PXD2B FRMPD4 PTK7 CDH13 ENPEP GPC1 RAB39B SNX18 APLP1 B4GALT4 FBXL13 PLEKHO2 COL3A1 SGCE JHY INPP4A KIAA1549 GNB5 DYM EPHX1 FAM43A LRP3 TBX15 LDB2 HSD11B1 PRKACB ADH1B FSTL1 CPQ PLPPR4 EPB41L1 ELL3 GALNT10 ZNF512 STAT1 JAKMIP3 SLC27A4 DAB2 UGT1A10 CYTL1 HLA-B ECM2 SYNGR1 SNX12 PSMB9 ZNF28 LRRC17 ACTA2 ASAP3 SLC6A8 TNS3 PRAG1 CALCOCO2 XPOT BTBD8 RPS6KA2 PDE4D IGFBP7 RHBDF2 AKR1B10 PCK2 BLCAP ZNF532 ARNT2 SSBP2 VLDLR SOD3 CALD1 JDP2 PEDS1 TDO2 SGPL1 SMPDL3B TCEA3 TRIM16 PMS2 KLHDC3 CREB3L1 TBL1X COL1A1 FHL1 NOL4L WARS1 TUB TBC1D2B ADAMTS16 NUP210 TSPAN9 LOX ACE KCNG1 CSPG4 ANKS1B ELFN2 MROH8 LONP1 CLTCL1 DOCK9 DPYSL2 ADCY9 ROR1 KIF26B KIRREL1 HFE MORN4 PLCG1 ITGBL1 PRDM6 MGST2 ICAM1 HCN2 PAPPA2 FBXO42 CFI ZNF773 RAB11FIP1 TANC1 BMP1 CLU LARP6 SERPINB1 DKK3 KATNAL2 SNX17 PLBD2 ITM2C SCARF2 PTER RHBDL2 GXYLT2 JAG1 NDST1 CMTM4 SNAP25 SLC8B1 SERPINH1 C7 BLVRB CHAC1 COL1A2 TBC1D9B KCNAB2 STX12 UBTD2 FBXO41 SORBS2 GLIS2 SPOCK3 COXFA4L2 C3 CASK CALB2 JAZF1 CXCL16 COL4A1 GSE1 KCNJ15 CABLES1 KLF11 TLN1 CD81 F2R CPNE2 SRPK2 STIM1 TECTB FOXP4 TMEM255A MSX2 ANXA2 ITGA1 FAM50A CRISPLD2 SLC45A4 SNTB1 GCC1 APOL6 ADAMTS2 PXMP4 LTBP4 SLC1A4 DBN1 TMED9 COLGALT1 HSPA12A INHBE MMP19 SLC24A1 LOXL2 ZNF10 CSF1 APOE PIR CEP68 GAREM1 REEP1 PDIA5 TMEM132B HEXA IRF1 CXXC5 DIXDC1 EMILIN2 TUBB2B TTLL1 RIMS3 SLC44A2 IMPA2 RABGAP1L DDIT4 SLC7A11 TLL1 KCTD20 PMEPA1 LRRC8E STAT4 FKBP9 CST3 CALHM5 RFX2 IRX3 IRS2 PLSCR4 SRC BBS4 RCN1 RNF41 MYL9 FGFR1 NQO1 P3H1 PLEKHA5 BGN TPM2 PLAAT4 FHL3 ABHD14A PTN BEX4 NCK2 TEAD2 CERCAM NTNG2 DLG3 OLFML3 ARHGAP26 CFHR1 ANXA6 SULT1A1 SNAI2 MARCKSL1 PHGDH COL5A3 SYNPO2 FLOT2 THBS1 STIMATE SLCO3A1 ASNS LGMN LMOD1 LOXL3 SEPHS2 GSTM4 EFNA5 BRINP3 TMEM167B SLC47A1 PXDNL MKRN2 ME1 RETREG2 MAST1 GRAMD1A YARS1 ZNF155 MOXD1 UGT1A8 HEBP1 PSAT1 CHRM2 GALNS FNBP1L CNIH2 RHOBTB1 CCDC3 RNASET2 TMEM43 LHFPL6 SHMT2 SMG6 AGTPBP1 ASPHD2 DLX5 COL5A1 PLD3 TIMP2 C1R GNG12 CBS MSC LPP PLA2G15 NUAK1 ALDH1L2 SCRG1 TIMP1 DPT GNAS LY6E CTNNBIP1 SH3BP5 LIMS2 NKIRAS2 CARS1 OASL DACT3 PCYOX1L CCDC171 OLFM2 MFGE8 RFTN1 SLC6A9 VCAM1 ULK2 TGIF2 TCEA1 OAS2 SERGEF CDK5RAP2 SIRT2 RHOBTB2 HES6 DNAJC12 BIN1 SPARC SMAD9 GRINA PARVA TIPE3 CPE COL4A2 SLIT3 IL22RA1 TALDO1 CMIP MAPRE3 DISP2 CACNA1C CACNA1G NPIPA5 ANKRD11 TPM4 ABI3BP RXFP1 FRZB GPAM PCNX2 MSRB2 ANK2 CNPPD1 FAIM2 ALDH2 SLC24A3 PDLIM3 HAPLN3 ITGA11 MPP2 ABHD4 GASK1B SLC7A5 MKNK2 TFDP2 CHI3L1 TMEM9 PRKG1 EEIG1 ZNF469 POSTN B4GALT1 CMBL REPS2 AARS1 C1QL1 ROBO1 CTSA CEP120 SFRP4 RSU1 PRSS35 HDAC11 PLXND1 ANGPT1 MXRA7 SCAMP5 STARD10 ARHGEF2 ROGDI TGFBR1 ARHGAP31 IL26 IFI6 EPHA5 ANXA5 CMTM3 FRRS1 BLTP3A LGALS3BP AKNA FBLIM1 AMBP MOCOS SLC46A3 ZDHHC14 VIPAS39 PDE10A RAB34 TNFRSF9 LAPTM4B IL21R VAPB NUPR1 SCG2 SLC66A3 KDM4A SLC31A1 PPIC ACSM5 ARL4D NXPH3 KCNE4 RMND5A PPP1R3C ALDH7A1 GAREM2 PROS1 HERPUD1 SH3BP4 KCTD15 FTL PLEKHA6 WDR41 F8 TMEM185A DEPTOR CDC14B WASF2 TXNIP MFAP3L CMKLR1 FGFRL1 PXK
Column: pnas.2506823122.sd05.xlsx-Sheet1-Unnamed_4

Genes (373): LEMD2 ISLR HEBP1 ZNF155 TUB ARHGAP31 CORO2B TBC1D2B SH3BP5 CD99 AKNA CTSV TMEM255A CHRFAM7A PLD3 INHBE KIAA0319 PCDH7 GSTM4 JDP2 PLCG1 STIMATE ZCWPW1 ETV5 CMTM3 KCNJ15 SLC6A9 LRP4 SCN1B KCNE4 UBQLNL SESN2 PDLIM3 HM13 JHY BOC COL4A1 SIRT2 DKK3 KLF11 LSP1 C1QL1 LARP6 DYM ALG3 GAREM1 SCG2 ZNF773 CPE UGT1A8 TDO2 STK40 NXPH4 CFH DCTN2 GASK1B LY6E AKR1B10 ABI3BP BLVRB PANX2 COL1A1 SPARC KDM4A FBXO42 SLCO2B1 COMT SOD3 FNBP1L SYNGR1 HERPUD1 NALF1 ICAM1 ALDH3A2 ITM2C ARHGAP26 CHN1 FRK RASA4B ADAMTS10 ROBO1 DEPTOR POSTN CDK5 MFAP3L NAGA PLAAT4 TCEA3 CFI CHST2 ANGPT1 REPS2 PTK7 PLEKHO2 CHI3L1 GRAMD1A BRINP3 TSKU TSPAN9 PLEKHA6 LOXL2 PDIA5 UNC119 PDK2 TOX2 LGMN GPC1 TMED9 ADGRF4 JAG1 ZNF521 RIMS3 CXXC5 RPN2 KCNH1 APOE GAP43 WARS1 DNAJC12 POPDC1 POMGNT2 TMEM268 P3H1 CREB3L1 OASL CYP27C1 BCAP31 CTSA PDE4D HLA-C ARHGEF2 TSC22D3 TGFBI VSTM4 DPYSL2 CYRIA FHL3 TRIB3 DACT3 HEXA MOXD1 BTBD8 CMKLR1 PRAG1 ALDH2 ASAP3 TBC1D9B LRRC8E BEST1 HPD ANXA10 PAPPA2 KLHL4 SLC35A4 HLA-F ANKS1B CCDC171 NPTN CACNA1G MAST3 TGFBR1 SNX17 C3 SLC27A4 RHBDF2 CACNA1E TFDP2 BIN1 MAPK11 HSD11B1 CPQ ZNF497 TBL1X C7 SLC44A2 ROR1 PSMB9 FLOT2 GALNT18 CLTCL1 COL5A1 TADA3 EPHB6 ANKEF1 RXRA PPP1R3C CDK5RAP2 RAC2 NR2F1 EPHX1 DDIT4 SBK1 NOL4L UBL7 FLRT2 FCGRT CMTM4 SYN2 DLX3 GRN MFGE8 CARS1 P4HA2 B4GALT1 PEDS1 APEH GNB5 PDE10A GPAM IFI6 FTL ENPEP AARS1 TEX264 KIAA1549 HMGCL ABHD14A PIR NQO2 ROGDI LGALS3BP FGFRL1 FRMPD4 RETREG2 TM2D3 GRINA CPNE2 TMEM43 KCNN4 DGAT1 ZNF10 MGST2 FBXO41 TEF PLA2G15 TPST1 ECM2 TIMP1 NUPR1 IRS2 SERGEF PCK2 CTSD NCK2 DACT1 MRAS TIPE3 IGFBP2 LAPTM4B ME1 VCAM1 LTBP4 SNAI2 ITGA11 VDR SCN1A NELL2 FAIM2 IER5L CFHR1 GGT5 CHAC1 RXFP1 FBLIM1 IL22RA1 EPB41L1 HCN2 FKBP1B TRIM16 IMPA2 UGT1A10 RBM47 HLA-B USP40 DBN1 EFNA5 TMEM185A HSPA12A BLCAP C1QTNF1 SERPINI1 ABHD4 IL21R CABLES1 LRRC17 SH3KBP1 FBXL13 TEAD2 STAT1 MAP2 EFNB1 MYL9 TALDO1 ELFN2 PXDNL MARCKSL1 NQO1 JCAD PGAM4 ADAMTS16 TECTB SLC38A1 ERGIC3 SPOCK3 TMEM54 TLL1 ASCC1 AGTPBP1 B4GALNT1 RAB39B RHBDL3 HMOX2 DOK4 CXCL16 PTN IGSF8 PLEKHA5 STIM1 CST3 SERPINB1 OLFM2 BABAM2 TIMP3 SLIT3 ACSF2 EMILIN2 APLP1 HFE TWF2 SRC PRRT3 PABPC3 SCAMP5 GPT2 PLPPR4 MAPRE3 FRRS1 KCNAB2 TANC1 OSCP1 TMEM9 ACSM5 ITM2A CBS LMO2 SLC24A3 COL15A1 SNAP25 MAST1 PSKH1 ISG15 NUP210 CELF6 CD81 IGSF1 LRP3 CES1 TNFRSF9 GINM1 COL4A2 IGFBP7 CDH13 P2RX4 ZFYVE28 ANXA2 NTNG2 LUM RNASET2 COL5A3 BBS4 ADAMTS2 GNAS ADH1B
Column: pnas.2506823122.sd05.xlsx-Sheet1-Unnamed_5

Genes (87): RMND5A MRTFB CLSTN1 PLG IARS2 TUFM CASKIN2 TMEM181 OFD1 ARHGAP12 PYCR2 CASP7 PDZD11 CHD6 MX1 TARS2 PSEN1 AARS2 WDR91 LPCAT4 CREBBP TUBB8 SH3D19 COQ6 AMMECR1L COMMD6 GTPBP6 BTBD9 MVB12A NDEL1 YAE1 SIPA1L2 FNBP4 PYCR1 NELFA GOLGA1 POLR3E DNAJC5 ITIH2 GPATCH1 PAFAH1B3 BRF1 ABRAXAS1 FABP1 ASPSCR1 BTF3 HEG1 ATRIP AMFR ELP4 SUPT7L AHCYL2 YY1 RUFY3 ZNF512B OSTF1 CPS1 SLC30A5 KRAS PYGM ALB CZIB DSC1 RMDN2 CGAS SYNJ2BP ALS2 CPN1 KBTBD2 TULP3 GRPEL2 ASH1L NDUFA8 CCDC97 DIP2A AHNAK2 KIAA1671 RAB4B BLMH FLG2 PLCD3 RAD18 PHKA1 CCDC43 ARPC5 MTBP SMG5
Column: pnas.2506823122.sd06.xlsx-Sheet1-Unnamed_1

Genes (57): CDK9 GSK3B ULK1 PAK2 DYRK2 EGFR ATM HIPK2 MAPKAPK2 GSK3A MELK CDK7 DYRK1A PRKCI MAPK3 CAMK2B PRKCE PRKD1 CDK13 SGK1 CDC7 EEF2K PAK1 CDK1 RAF1 CSNK2B PKN1 ROCK1 PDK1 IKBKB PLK1 AURKB MAPK1 MAPK10 PRKD2 SGK3 CDK6 PLK3 MARK2 RPS6KA5 ATR LATS1 CSNK2A1 PRKG2 PRKCG PRKACA CDK2 TBK1 CSNK2A2 MAPK11 PRKCD RPS6KA3 PRKDC CDK4 CAMK2A PRKCA CDK5
Column: pnas.2506823122.sd07.xlsx-Sheet1-Unnamed_1

Genes (86): CSNK1A1 PRKCG PRKACA CSNK1E PRKCD PRKCQ PLK3 SGK1 TBK1 GSK3A ULK1 CDK5 PRKD1 PRKAA1 LATS1 MAPK12 MAPK11 CDK4 CSNK1D PRKG1 SGK3 HIPK2 PRKCZ SRC PIM1 CSNK2A1 CDK9 AKT2 RPS6KB1 ATR AURKB PRKG2 CDC7 CHEK1 MAP3K8 PDPK1 PIM3 PRKDC RET MAPK14 MAPK3 MAPK9 PAK1 AKT3 PRKCE CDK1 PRKCB CAMK2A PRKD2 PKN1 MELK AURKA RPS6KA1 CDK6 CDK13 ATM MAPK8 MAPK13 RPS6KA3 MARK2 FYN MAPK1 CAMK2B EEF2K IKBKB EGFR MTOR RPS6KA5 MAPK10 CDK2 CDK7 AKT1 MAPKAPK2 PAK2 RAF1 GSK3B DYRK1A PLK1 ROCK1 PRKCA DYRK2 CSNK2A2 CSNK2B PRKAA2 ABL1 PRKCI
Column: pnas.2506823122.sd07.xlsx-Sheet1-Unnamed_2

Paper: PMC12260521
